Paper: PMC11049034
Gene lists read by software from the paper's tables and supplementary files (Rummagene). Names were converted to human gene symbols, whatever the organism studied; row order is not kept.

Column: diagnostics-14-00787.nxml-Table_3-Antibody
Genes (5): IL10, PTPRC, IL6, CCL2, IL15
